Gene lists read by software from the paper's tables and supplementary files (Rummagene). Names were converted to human gene symbols, whatever the organism studied; row order is not kept.

Genes (7): CYP2C9, CYP2B6, CYP2C8, CYP2C19, CYP1A2, CYP3A4, CYP2D6
Column: CPDD-7-244.nxml--Unnamed_1
Caption: PF‐0025**1**  Reversible Inhibition of CYP3A Activities in Human Liver MicrosomesEnzymeCYP3ACYP1A2CYP2B6CYP2C8CYP2C9CYP2C19CYP2D6

Paper: PMC5900965
